Paper: PMC11780808
Gene lists read by software from the paper's tables and supplementary files (Rummagene). Names were converted to human gene symbols, whatever the organism studied; row order is not kept.

Column: 12984_2025_1545_MOESM1_ESM.docx-0-SCI_Level
Genes (7): C2, C4A, C5, C6, CD1A, CD2, CD4
